Paper: PMC8804906
Gene lists read by software from the paper's tables and supplementary files (Rummagene). Names were converted to human gene symbols, whatever the organism studied; row order is not kept.

Column: f1000research-10-119244.nxml--Well_screen
Genes (6): ACKR2 BAG6 F2 F3 H1-0 PLEKHM1
